Paper: PMC11577718
Source: Rummagene, which extracts columns of genes from supplementary tables. Genes are given as human symbols even where the study used another organism, and not in the table's order.

Column: 12931_2024_Article_3042.nxml-Table_1-Genes
Genes (5): VEGFA CYP1B1 CYP1A1 BCL2 GAPDH
